Paper: PMC11462251
Gene lists read by software from the paper's tables and supplementary files (Rummagene). Names were converted to human gene symbols, whatever the organism studied; row order is not kept.

Column: mmc4.pdf-14-ANXA1
Genes (18): BTG2 H1-0 BCL2L11 GADD45B CASP2 ATF3 CREBBP MADD CASP7 TOP2A MCL1 FAS PEA15 JUN EGR3 PPP3R1 TNFRSF12A BCL10
